Paper: PMC9636405
Gene lists read by software from the paper's tables and supplementary files (Rummagene). Names were converted to human gene symbols, whatever the organism studied; row order is not kept.

Column: 41698_2022_324_MOESM5_ESM.xlsx-Genes_in_Fig_2A-Supplementary_Data_3_The_100_genes_shown_in_Fig_2A
Caption: groups: cluster 1 (the left cluster in Fig. 2a), cluster 2 (middle) and cluster **3**  Supplementary Data 3
Genes (96): ABCC11, ACE2, ACSM1, ACTA1, ACTN2, AKR1B15, AKR1C2, ALOX15B, ANKRD30A, APOD, ARHGAP40, BPIFA2, CA6, CEACAM5, CEACAM6, CKM, CRISP3, CST1, CST2, CST4, CST5, DDX3Y, DES, DHRS2, DMBT1, FABP7, FDCSP, FLG, GSTM1, HLA-DQA1, HLA-DRB5, HMGCS2, HPD, HPGD, HTN1, HTN3, KDM5D, KRT14, KRT16, KRT4, KRT5, KRT6A, KRT6B, KRT81, LBP, LPO, LTF, MUC16, MUC4, MUC5B, MUC6, MUC7, MUCL1, MYBPC1, MYH1, MYH2, MYH7, MYL2, MYOM2, NEB, NRAP, ORM1, ORM2, PGC, PIGR, PIP, POTEE, POTEF, PPP1R1B, PRB1, PRB2, PRB3, PRB4, PRG4, PRH1, PRH2, PRR27, RPS4Y1, S100A7, SCGB2A2, SERHL2, SLC26A3, SLC34A2, SLCO1B1, SMR3B, SPINK5, STATH, SULT1C3, TNNT1, TNNT3, TTN, UGT2B11, UGT2B28, USP9Y, UTY, XIRP2

Column: 41698_2022_324_MOESM5_ESM.xlsx-Genes_in_Fig_3C-Supplementary_Data_3_Genes_shown_in_Fig_3C; 41698_2022_324_MOESM5_ESM.xlsx-Genes_in_Fig_3C-Unnamed_1
Caption: groups: cluster 1 (the left cluster in Fig. 2a), cluster 2 (middle) and cluster **3**  Supplementary Data 3
Genes (99): AADAC, ABHD14B, ABL2, ACTC1, ACTN3, ADAMTS1, ADAMTS9, ADCYAP1, AGAP5, AKR1C1, AKR1C3, ANKRD1, ANKRD10, ANXA7, APOB, APOLD1, ATP1A2, CA4, CAMTA2, CASQ2, CD93, COMMD5, CPT1C, CSRNP1, DCHS1, DHRS3, ECD, ECSCR, EGR3, EML3, FILIP1, FLNC, FOSB, GABBR1, GAMT, GEM, GNL1, GPR4, GPX1, GSTM3, HPX, HSPG2, IRAG1, IRS2, ITIH2, ITPRIP, JMJD8, JUN, KLF9, KRTAP9-3, KRTAP9-4, LAMTOR1, LANCL1, LDB2, LDB3, LIF, LMTK1, LRRN4CL, MST1, MYBPH, MYH3, MYL4, MYOM3, NALCN, NEDD9, NOTCH4, NR4A1, NR4A2, NTS, NUDT12, PDK4, PDLIM3, PPP1R3B, PTPRB, PWWP3B, RAPGEF3, RNF39, RRAD, RTN2, SOCS3, SPTB, SRL, STAC3, SYT13, TAT, TCAP, THBD, TMEM115, TNNC1, TOB1, TSHZ3, TTR, TUT1, UBC, UGT2A1, USP4, ZFAND5, ZFP36, ZNF142

Column: 41698_2022_324_MOESM5_ESM.xlsx-Genes_in_Fig_4D-Supplementary_Data_3_Genes_shown_in_Fig_4D
Caption: groups: cluster 1 (the left cluster in Fig. 2a), cluster 2 (middle) and cluster **3**  Supplementary Data 3
Genes (95): ABCC11, ADCY10, ALDH7A1, AMBP, APOA5, ATP12A, ATP13A4, ATP13A5, B3GAT1, BNIP3, BRINP3, C2orf72, C9orf152, CA4, CACNA1D, CBX4, CCDC149, CCDC47, CHRNA2, CIMIP2B, CPB2, CSPG5, CT45A1, CYC1, DCXR, DEFB4A, DMP1, DOCK5, DUSP8, EIF4G1, ENTPD5, FETUB, FLG, FLG2, FSTL4, GOLGA1, GOLT1A, HPD, IBSP, IRX3, IRX5, KCNG1, KPRP, KRT85, LCA5L, LIMCH1, MAGEA8, MAP2K6, MAPK10, MC5R, MCCC2, MIPOL1, MLANA, MLPH, MRPL58, MT1E, MYLK3, MYO6, MYOM2, NEBL, NEK10, NLRP13, NR0B2, OR10A7, PANX3, PCBD1, PCP2, PGAP2, PGC, PNLDC1, PXMP4, RANBP3L, RSPH3, SHTN1, SLC38A4, SLC67A1, SLC6A3, SLC7A8, SLCO1B1, SPA17, SPRR4, SPTLC2, SRCIN1, SULT1C3, SURF6, SYCP1, SYT13, TAT, TERB2, TFAP2A, TRPV5, UCN, ZNF350, ZNF558, ZNF613

Column: 41698_2022_324_MOESM5_ESM.xlsx-Genes_in_Fig_4D-Unnamed_1
Caption: groups: cluster 1 (the left cluster in Fig. 2a), cluster 2 (middle) and cluster **3**  Supplementary Data 3
Genes (87): ADAMTSL1, ADCY5, ANKRD44, BANK1, BIN2, BIRC3, C3, CACNA1E, CACNG2, CAMK4, CCL4, CCL5, CCR5, CD2, CD247, CD37, CD3D, CD3E, CD3G, CD40, CD48, CD53, CD6, CD69, CD8A, CD8B, CD96, CES1, CNGB1, CORO1A, CR2, CSF2RB, CST7, CXCR4, CXCR6, CYBB, CYP11A1, DOCK2, DUSP2, EDEM1, FCMR, FCRLA, FGD3, GAGE2D, GMFG, GPR174, GZMK, HCST, IL2RG, IL32, IRAG2, IRF8, ITGAL, ITGB7, ITK, ITM2A, KIR3DL3, KLRG1, LRRC25, MAP4K1, MS4A1, NELL2, NLRP7, OR8B3, PARP15, PGM5, PI16, PLA2G2A, PPP2R2B, PRF1, PRKCB, PTPRC, RAC2, SELL, SIRPG, SLAMF8, SLC14A1, SLC35G2, TDRD12, TESPA1, THEMIS, TIGIT, TMEM156, TMSB4X, TOX, TRAT1, WDFY4

Column: 41698_2022_324_MOESM3_ESM.xlsx-Mutations-Unnamed_2
Caption: with ERBB2 mutations, 5 cases with BRAF mutations, 4 cases with MAP2K4 mutations, and **1**  Supplementary Data 1
Genes (205): ABL1, ABRAXAS1, ACVR1, AKT1, ALK, ALMS1, ALOX12B, ANKRD11, APC, ARHGAP35, ARID1A, ARID1B, ARID2, ASPM, ASXL1, ASXL2, ATM, ATR, ATRX, AURKA, AURKB, AXIN1, BAP1, BCL6, BIVM-ERCC5, BLM, BRAF, BRCA2, CALR, CARD11, CASP8, CCND2, CD79A, CDH1, CDK12, CDK6, CDK8, CDKN1A, CDKN2A, CIC, COL22A1, COL3A1, COP1, CREBBP, CTC1, CTNNB1, DAXX, DICER1, DIS3, DNAJB1, DNMT3A, E2F3, EGFR, EIF4A2, EP300, EPCAM, EPHA3, EPHA5, EPHA7, ERBB2, ERBB3, ERBB4, ERCC2, ETV1, EZH2, FANCM, FAT1, FGF3, FGFR2, FGFR3, FGFR4, FLT3, FLT4, FMN2, FOXA1, FOXO1, FOXP1, GPS2, GRIN2A, GSK3B, H2BC11, H2BC12, H2BC9, H3C12, H3C8, HLA-A, HLA-B, HLA-C, HLA-DRB1, HLA-F, HRAS, IKZF1, INHA, INHBA, INPP4B, INSR, INSRR, IRF6, IRS1, IRS2, JAK1, JAK2, JAK3, KARS1, KDR, KLF4, KMT2A, KMT2B, KMT2C, KMT2D, MALT1, MAP1S, MAP2K4, MAP3K1, MAP3K13, MAPK3, MATK, MCL1, MDM2, MED12, MET, MGA, MLH1, MRE11, MSH2, MSH6, MTOR, NAB2, NBN, NCOA3, NCOR1, NF1, NFE2L2, NOTCH1, NOTCH2, NOTCH3, NTRK1, NTRK3, NUP93, ORC4, PAK5, PBRM1, PDGFRA, PDPK1, PIK3C2G, PIK3C3, PIK3CA, PIK3CB, PIK3R1, PIK3R3, PLK2, PMS1, PMS2, POLD1, POLE, PPM1D, PPP2R1A, PPP6C, PRKAR1A, PROSER3, PSIP1, PTEN, PTPRD, PTPRS, PTPRU, RAB35, RAD21, RAD50, RASA1, RB1, RBL2, RECQL4, RHOA, ROBO1, ROS1, RPS6KA4, RPS6KB2, RUNX1, RYBP, SDHA, SETD2, SF3B1, SHQ1, SMARCB1, SMO, SPEN, SPOP, STIM1, SYK, TERF1, TERT, TET2, TMEM127, TMPRSS2, TNFAIP3, TP53, TRAF7, TSC1, TSC2, TSHR, UTY, XPO1, XRCC2, ZFHX3, ZNF276
